Gene lists read by software from the paper's tables and supplementary files (Rummagene). Names were converted to human gene symbols, whatever the organism studied; row order is not kept.

Genes (111): RPS14 KNSTRN RPL3 CHAF1A RFC2 RRP15 MTG1 HNRNPA1L2 PCNA FOXM1 RPL6 RPL32 ALG10 RPS7 RPL13 RPL37A SENP1 PTP4A1 RPL36 RPL29 RPL41 MED22 RPL17 H2AZ1 BANF1 ERCC6L2 RPL9 RPS3 CHAF1B RPL7A RPL7L1 MCM4 RPS15A RPL27 KRR1 HMGA2 SMAD5 RPS2 RPL5 WDR62 RFC1 RPS8 FBL RPS6 RPL10A NSA2 EIF3F MCM7 RPL11 RPL37 GALNT13 ZFP30 DRAP1 RPL26 E2F1 RBL1 PCLAF CLOCK RPS4X RPL15 RPL7 RPS10 RFC4 RPL35 CLSPN RPL8 PHB2 SNRPB NSD2 ZNF519 TYMS RPL35A FANCA ERI1 MYBL2 SF3B3 EIF3K HMG20B TEDC1 UNG MRPL1 RPL18 RPS3A EIF4G3 ALG10B TIMM50 MCM6 TCEA1 ZNF367 RPL12 EZH2 NUP107 CCT7 MTBP TCP1 NTM XRCC3 EXO1 MCM2 RPS16 GLO1 ARPC1A EXOSC2 RPL38 CCT4 RPL31 POLR1E RACK1 FBXO5 NUF2 RPS15
Column: 41467_2018_6247_MOESM5_ESM.xlsx-S2_7_ChIP-seq_RNA-seq_overlaps-116_common_elements_in_ZZZ3_bound_and_shZZZ3_Down_genes
Caption: with the cells treated with a non-targeting shRNA (Supplementary Fig. 8a–c and Supplementary Data **2**)  Supplementary Data 2

Genes (49): ZER1 ZNF770 DCAF10 TMEM91 SERTAD1 TMEM242 SLC39A13 MDGA1 SPAG8 APOE TTC23L PDXK PANK2 TATDN3 SPATA6L GBP3 LSR AAR2 ZNF165 CEACAM19 LRRC8A ITPKC PHF21A WARS1 ANKRD40 SAR1B SEMA3A H2AC6 FANK1 TDP2 SNX16 C12orf76 EDRF1 STX6 EXD2 EFCAB7 MED23 RESF1 TRIP4 FBXL15 VPS39 DRC9 PTPN21 TP53INP2 COMMD2 TECPR2 INTS14 USP30 EIF4E2
Column: 41467_2018_6247_MOESM5_ESM.xlsx-S2_7_ChIP-seq_RNA-seq_overlaps-49_common_elements_in_ZZZ3_bound_and_shZZZ3_Up_genes
Caption: with the cells treated with a non-targeting shRNA (Supplementary Fig. 8a–c and Supplementary Data **2**)  Supplementary Data 2

Genes (2331): CCDC125 ADCY6 MRTO4 OASL EEF1AKMT2 BIN1 RPL31 PHB2 LPCAT3 ERAP1 ALG14 TMEM97 SIDT2 ANKRD40 ZSCAN18 TRAPPC2 SACK1E SPACDR NUP107 PTPRN RUMY4 FIGNL1 HOATZ ANKRD36 MYOM2 MRPS12 OSBPL7 UCN GPR37 MSH5 SPC25 XRCC2 SOCS1 PML MAML2 TTC33 RHPN1 LGI4 SAR1B TOGARAM1 HNRNPA1L2 TFDP1 VWA5A KCTD9 IQSEC2 NUTM2B UBTD1 NUF2 SMS PI4KB WIPF2 KRABD2 EPHX4 SLC9A5 CLEC18A SMAD5 RETSAT WDR86 FAM222B PCMTD1 NOC2L CLIP4 MRPL1 B4GALT5 RGS14 PUS3 ERICH3 CENPX CLEC18C GLG1 FERRY3 SMCR8 RBKS KLHL22 CENPE GALR2 TASOR LMLN ZFP82 EEIG2 H2AZ1 NIBAN3 CCDC18 ZNF107 NR1D2 C12orf76 CCN3 EPB41L4B ENKUR BEX1 KLHDC3 RPL3 PLBD2 PRUNE1 NPEPPS GPNMB ALDH3B1 ACBD5 ZDHHC21 IFI6 KIAA0825 TBL3 GTF2H2C TXNDC12 NAALAD2 ABCC11 KDM5B ZNF283 TXN SCOC RIT1 TRIQK DNAJB5 KDM3A PPP1R42 NXNL2 NF2 MIMS2 SOX18 LRRC69 IL17RA RABL6 NOL4 SMC4 CKS2 PROS1 MGAM ZNF492 XPO1 TMEM200B CCNJL GABRB2 FOXO4 TOP2A TAPBPL HOXB6 DDX24 KNSTRN ACRBP UBP1 DNAAF4 DMC1 RMDN2 E2F2 HNRNPA1L3 RTL5 SPDL1 LRATD2 ARRDC2 PHF7 SNCB ITGAM NEK10 SRP9 TMEM132A CDK8 RBM14 TNXB TMEM267 GABARAPL1 TUSC2 RERE ADAM19 PDE4A ARL6IP1 PEX11A TAPBP KLF5 P2RX2 RRAD IFIT2 RNF144B SPIN4 E2F1 CEP55 NRARP LIPA CLSPN KLHL26 TFRC PAQR4 ERO1B MAP7 LIN52 ADD2 SLC39A7 ZNF774 PRKD1 LDB3 IL13RA1 DORIP1 DIAPH3 ARHGEF33 GGT1 APOBEC3D ULK1 BAHD1 BUB1B SAXO2 H6PD SPSB1 STAT3 PRNP CENPL HCN3 CDHR2 DNALI1 THNSL2 ZDHHC15 ARHGAP11A GPER1 LAMC2 YY2 CAPN6 GREB1L WNT5B RPS24 CPAP TSPAN5 RUVBL2 SLC43A2 DYNC2I2 HLA-A H2AC6 RASSF9 TMSB4X SLC6A13 LDAF1 SMPD1 RPL7 NAGA NRP2 PMEPA1 ATP6V1B2 CHGB MYLIP MAP3K13 ENTPD8 NKPD1 ZNF597 LYPLA2 MMP15 SERTM2 HMGB3 ERCC6L C1orf216 DPYSL5 PPARA RASGRP3 LRRCC1 PAX9 CBX3 NIPAL3 LGALS3BP IQGAP3 GFAP LMBR1L HELZ2 LCMT2 C1QL1 ABI2 ERBIN CD163L1 SLC35B2 PFKFB4 AMH FAM76A SGO1 SNRPB BRPF3 SAMD9 BCL2L2-PABPN1 RCOR2 CAND2 POLR1G ADAM17 EFEMP2 ARMCX3 NUTM2A AXL FHDC1 ATOSB CLIP3 MAN2B1 MDGA1 GABRG2 RBIS CTSF RAP1GDS1 SLC2A12 PINK1 ST8SIA6 NIN STX8 ZNF165 MPZL3 FGF7 SYTL4 LRP8 GTF2E2 PKMYT1 CDV3 SPAG8 CCDC146 UCP2 TRAPPC6B POM121L2 MRRF EFCAB14 CDC7 FBXO43 PSEN1 HAUS7 RNFT1 POLR2E TEDC1 CCDC157 NR2E1 GNG7 DUSP9 HMGB2 KCNC4 CENPF TMOD2 APOE ADRA1B SLC25A52 IFNGR1 GSAP PODXL2 DNAJC30 ECT2 AJM1 CENPK TNFAIP3 CREB3L4 SIGLEC10 ESPL1 ZNF738 DCUN1D3 SGK3 DUSP16 PLEK2 FN3KRP RAPGEF6 CLDN16 NUDT17 CNKSR1 PLEKHM1 GRAMD2A GBP2 ZNF362 EMC7 C19orf38 KDM6B TMC7 LDLRAP1 NEK9 POF1B CCDC28B OSMR ZFP91 DNAI1 CMKLR2 SERTAD4 EEF1B2 VWA5B2 SHLD2 GNAL PLEKHA8 LZTS3 BAIAP2 PCDHGA4 TMEM88 RRM1 ECHDC3 ATP8B3 LVRN POLK ADD1 TRIM16 B3GNT2 NCAPG E2F8 RNASEH2A CCNJ MAPK14 DCAF5 IQUB CPOX CD38 NCAPD3 TCAP CEACAM19 ZNF98 MOV10L1 MPZ BBS2 TSNAX ATAD5 UQCC3 CDK1 TMEFF2 MRPL37 CCPG1 CTRB1 CASP10 NMRAL1 EPS8 GNS RABEP1 SGTB PABPC4 MYBL2 PPCS KLHL32 CFAP44 ZFYVE26 CDCA2 ALG2 CPEB4 PARP12 TRPM2 RASSF1 IQSEC3 WDR48 ADAMTS16 FARSB WBP1L SEL1L3 FAR1 TNN RAB29 CXADR DUSP22 PIGS TRIM26 SUPT5H SPEF1 SLC12A5 ELMOD1 RPL9 IL18BP ITGB1BP1 FHIP1A SCYL3 HLA-B TCP11L2 KIF26A MMP1 RGS19 SPRTN PNP CDC20 FAM194C SDC2 CALHM5 LRRC66 ARPC5 RAI14 KLHL21 FBXO16 ALMS1 RINL TPX2 LYRM9 FANCD2 RPL12 TMEM168 MTMR1 BOLA2B SDF2 H2BC5 KLHL24 HLA-DMA MTG1 LRP3 ARAP3 APOL1 REX1BD AHR PBK SMC2 IRAK2 SRBD1 BLZF1 GRB14 ZBTB46 CENPM RPL17 FADS1 FOXL2NB CDC37L1 PRIM1 RRN3 RCE1 KIF20B RPL41 C5 SLITRK5 EIF3F ASF1B SLCO2A1 LRRN4CL SRSF2 KPNA2 DQX1 PLPP5 ZGRF1 TMEM106B NBPF4 TMEM86A RNGTT UBAP1 CREB5 ZFYVE27 NHLRC4 FYCO1 RPS15A RPL14 B3GNT3 SLC25A10 ALYREF F11R ZNF804A CD109 KRT2 LYSMD2 TRIB1 CEP83 HLA-E ZFR2 MLYCD SLC26A11 TBC1D20 CHGA TMEM221 KRR1 TUBA1C PRICKLE2 ZNF540 MUC20 LRRC20 GET1 EGR3 HSD3B7 ENOSF1 ASPM TXNDC2 CAPG SF3B3 IP6K2 FLYWCH1 WSB2 CCDC28A TEDC2 ZYG11A CDKN1B NCAPH BORA PLK4 DIAPH1 MAGEC2 CDCA8 TRIM52 LMBRD1 HRAS BRI3BP MANEA EPHB2 INAFM2 AKR1A1 CGB1 CSRNP1 GALNT5 IER5L CDYL CXCL2 SRSF7 CDC27 MED29 LRRFIP1 GGACT ZNF469 SKA3 GPR137B TRIM71 DARS2 B3GALT9 PKD1L2 POLE PKHD1L1 RAD51 STX1A LGALS1 TRIM25 AMFR TMED6 NDC80 SERAC1 MEI1 TMEM25 ABHD8 YPEL5 MED22 PIK3C3 GPX3 ZNF605 NLRP4 FBXO27 FJX1 KCTD21 CGB7 DOCK10 H2BC21 PITHD1 PPARGC1A PBXIP1 ATP6V1G2 KIF5A ATP6V0D1 ZNF92 RAB41 ANOS1 GLMP TMOD1 APBA3 ARHGAP27 COMTD1 SLC46A3 EGR2 CPA4 N4BP3 FANK1 RGPD5 DOLK ZNF770 TAF9B HAS3 VNN2 ARHGEF6 ADPRH IL7R UBE2D1 TNC RPS15 BRCA2 ABCA1 CASP8AP2 TRPM6 SH3RF2 PRCP WDR91 CHMP6 USP30 CDT1 CCDC80 TDP2 SLC25A39 PRKCA CCDC88B UVSSA CILP2 CPNE1 STPG1 TBC1D10A BBS12 RHOB MKNK1 MTHFD1 RIOK2 CKAP2L TMPO CALB2 LMX1B CCDC15 FAABTP DDR1 B2M NPC1 RO60 DDIAS BRME1 BAIAP2L2 CLHC1 DSN1 DNA2 HIC1 NEB RPS2 MOB4 SLFN5 TMEM273 DNAAF11 ASB7 LHFPL2 DEPP1 LRRC8A TET2 CCDC126 TLR10 MSRA JOSD1 TBCCD1 LYPD6 TUBB6 AGTPBP1 CLCN3 TP53INP2 TMEM135 SETSIP KLHL36 DTX3 DNAH7 IFRD1 APLN SMC1A SHROOM1 RPS18 CNN1 RACGAP1 CHURC1 YAE1 ANKRD22 ZNF480 ZER1 ABCC3 SNRNP25 CENPU BCAN WDR62 RPA3 RPRD2 FZD8 NXPH2 RPL6 SLC48A1 PEX11B CROT TES TATDN3 WDR87 TMEM87A CCNP AURKB PCNA TM2D1 PSORS1C1 HNRNPC MOB2 BCAS1 TIMM50 PLK1 OAS2 DHRS7B SH2D2A TXLNB RPS14 OSGIN1 KIFC1 TNFSF15 CYB5D2 HOXB5 HEXA CCT7 NECTIN2 TTC39B MCM2 HNRNPA2B1 GABRB1 F12 SYNPO B3GAT3 AHNAK HDAC5 RHBDL1 KRTAP5-1 GAB2 AP5Z1 TFAM KAZN EPHA4 TLNRD1 TOMM22 MPP7 DCAF10 C19orf12 CXCL17 CLU SLC16A6 H2AX RPL7A JUP USP5 BIRC5 MRPL23 ANKRD29 RTEL1 CGN RCHY1 POLQ ZNFX1 NCKAP5L TOM1 MXD1 WIPF1 TTC23L TYMS DUOX1 TMED5 ZNF302 YPEL2 FAM149B1 COL11A2 PROX1 SKA1 LIG1 CDKN2C TIMM10 CIT CCDC71L SLC2A14 RP1 RPL35 ORAI3 IL27RA KLHL35 COX17 EBNA1BP2 CDKN2B EPDR1 RPL10A SSNA1 PCDHGB2 AFMID SLC9A6 SSTR2 KIF16B FBXO38 DOC2A TRABD2A SDS FSBP CXCL8 BRK1 CCNB2 RAD18 PLAT HGH1 CRIM1 AFTPH ZFAND2A G2E3 RAB15 CERS5 PRODH ZDHHC11B BARD1 CPEB2 MAST3 LRIF1 BUB1 TENT4B H2BC18 RPL13A WDFY1 DSCC1 GNL1 FRMD8 PRRX2 H2AC25 PPP1R37 TRA2B DEPDC1B WHR1 SATB1 PIK3IP1 KNDC1 APBB2 FAM111B SDC4 EIF2AK3 ROM1 TGDS CASP9 UBL7 HMBS CCRL2 CEP152 NUP50 REC8 ZSWIM4 NEU1 GPR132 PMEL PLAC8 TJP3 GPT ERP44 PTPN21 ANTXR2 IQCE N4BP2L2 ACAD9 PLEKHH1 YBX2 DGKH RPL10 UBR2 FAM219B CHAF1A PLD3 DDX60 INTS14 PLEKHG6 EEF2K RECQL4 PRKAB2 EGR4 CREBRF ZNF385D DNMT1 CTCFL CTSV ENTPD7 NUDCD1 BBS4 TNFRSF10C DNASE2 TNFRSF11B NEGR1 LIMK1 TK1 SFXN3 ORC1 ERCC6 ZNF222 BTBD7 KIF13B ARPC3 AACS KYNU LMF1 HAPLN3 CCNA2 SEPTIN7 STK35 ECM1 ACHE NRGN MOB1B SYNGR1 RTN4RL1 CENPW DRAP1 PLSCR4 ELMO2 RNASEH2B RMND5A HOXA1 RBP7 KDELR3 SKI GPR156 GMNN ANKRD39 BMAL1 GPR35 LRRC41 ST14 THUMPD3 TFB2M DNAJB4 KNL1 ZNF695 ANKRD18B MED15 IRS2 MIA3 HAGHL DNAJC17 ARL6IP5 GPCPD1 PCDHA4 SIPA1L3 CARNMT1 CDC6 PGM2L1 MATK ANXA9 GINS1 CIP2A DR1 RNF170 PLAC1 EPB42 ZNF223 GNAQ SLC9A3 CETN3 DSC2 GLIS2 ZNF699 RNF39 CD274 VPS37B SP110 YPEL3 NUDT1 PITPNC1 BATF3 ASMTL RPL37 TPP1 CCZ1 PCDHA1 CRTAP TNKS2 DTYMK GPN3 SLC27A6 CYB561D1 VPS41 RAG1 MED30 SNORC SLC22A15 HNRNPD CALHM4 YIPF6 TFAP4 ABHD14A EVI5L ASIC3 CDC25C SPTAN1 ZMAT3 PAGE2 CDNF SCIN SLC41A3 SLC15A3 CASP7 CFAP300 SLC30A1 AMN ALDOC KLF3 ARFRP1 NTM TMSB15A BEND6 MMP9 GSTO2 FBXO32 CMTM3 SCN2A ZNF554 PKP4 TCF19 TUBG1 NEIL3 HASPIN TRIML2 ELL2 SLC39A13 TTC23 KLF4 PRPF38A GDE1 ZZZ3 TAGLN SF3B1 EFHC2 CFAP263 CDC42BPG N4BP2L1 PPM1E EMP2 YIPF1 GARIN1A TMEM179 PLCD3 ASAP3 CENPVL1 EIF4E2 ITPKC PTP4A1 CD9 STX6 ZNF286A HRH1 MLIP RUMY2 C12orf43 CHTF18 HBP1 DNAI3 CASKIN2 COQ10A TM2D3 H1-10 QRICH2 FTCD GZMM RPL5 DNAJC7 HDGFL3 SUV39H1 ERCC6L2 CACFD1 NDUFAB1 AAR2 SERBP1 KIAA0513 YJEFN3 PCYOX1 VCPKMT GADD45B NIPAL2 ABHD16A TRIP4 RFC4 RPL29 TROAP SERPINH1 GDPD1 H2BC12L WDR4 HS1BP3 NUDT13 RYR2 CYP21A2 SEMA3A MTF1 MTMR14 DENND6B PARPBP TSPAN12 CCDC183 PTTG1 CDK2AP1 GID4 CTF1 TCP1 PIP5KL1 KHDRBS3 ROBO4 SESN3 IMPA2 TUBG2 POLD1 KBTBD8 H1-2 GLRX CENPN ZNF608 DNAI7 RAB9B ZNF516 EIF4EBP1 CA11 IRF9 RRS1 TUBA1B FAM161B UBE2Q2 ZNF133 BCL6 MKI67 NUDT15 ARSD TCAF1 PPCDC GSTA4 CALR SDC1 GINS2 LAPTM4A KDELR1 ZBTB47 OPTN UBTD2 NUTM2E LDHA LYPD3 COL16A1 PHF14 BDH2 ZNF367 DNAH8 NUDT8 ZFP36L1 TRANK1 AGPAT3 OGFRL1 SESN2 HS2ST1 CCNF IFI44 SERPING1 CASP8 ASB14 SPATA2 RPL32 IZUMO4 PCDHGA5 ACSL5 INCENP KIAA0319L PLEKHO2 RPS10 CCDC148 CENPI ITM2B MCM5 TUBA4A TTPA AGAP2 FAM90A1 FAM20C ATAD2 KCTD12 SP140L HMGB1 SQSTM1 MXRA8 PSAP SNX7 DNAJC8 TLN2 BMP6 PSD HTATIP2 TMEM91 DFFA STING1 PHACTR3 SCLT1 RPL36 TEKT4 ARPC1A RPL36A MMP11 PRSS36 HNRNPM SLC25A5 PANK2 UBC RUMY1 AQP4 GGT7 ALG10 RPS3A CLEC18B TSBP1 SLC35F5 EFCAB7 UTP20 DUSP8 DUSP2 NHP2 DGCR2 ARRDC3 SUPT3H IL10RB RPEL1 B4GALT1 PLIN4 BMF SERPINB2 CAPN3 XRCC3 NEDD1 ENPP1 RAB11FIP1 ECM2 SEMA4D SYNJ2BP EXOSC2 ZFP30 MVP KHNYN TLR6 MAPRE2 TTK TXNDC5 CLSTN3 PGS1 RPL34 CASP4 TMBIM6 ALDH18A1 SYDE2 FANCG TELO2 CKAP2 JPH1 PPAT EIF4A1 SMPD3 ACTR10 OOEP TMEM263 MAP9 CSGALNACT2 IGF2R ZWINT GCC2 ADGRE1 DEK RGPD6 GLMN FABP5 GPR20 AFG2A SLC25A41 MEF2D UNG UCHL5 RPL27 BTF3L4 CLMN NME4 RNF19A CNTNAP4 GAS2L3 RANBP6 HLA-C CD72 HEY1 ITM2C RHBDD2 ZNF589 SLC22A4 CFAP91 RPS3 PPP2R1B RESF1 MYO1C BTN3A2 FKBP14 MINDY1 STAT2 STRBP FOXD4 SLC27A1 CCDC154 FIBP ANLN FHIP1B OSBPL10 SNRPD2 ZBTB8A KIF18B CGB2 TMEM170B RPS17 MANSC1 SUMO2 STKLD1 RNF146 TXK ZDHHC11 FRRS1 PRR22 TTC9B RPS26 CERT1 DRC10 EPB41 CCNA1 PABPC3 ATP6V1E2 COG7 GRIN2D CCDC90B MKNK2 JADE1 MCM8 RPL11 LFNG CENPA GCNT2 BEND3 BHMT HIC2 BCL9 IFIT1 RBMX SLC25A34 NLRP3 BBC3 MAN1B1 GHDC TLE4 NUTM2D UBE2T LIMA1 BCL11B SAP30 NSA2 ASAH1 P2RY1 CEP44 SLC38A10 POC1A ARVCF PTX3 SEL1L CNP SCAMP2 NCF2 PCDHA5 ROPN1L GTSE1 VAMP2 MSS51 LIPH SKA2 IQCB1 C1orf198 COL20A1 CRTC1 GNB1L BAMBI HDDC3 RAC3 TM9SF2 MCUB IL15RA LRCH3 SACK1G FLRT3 ABLIM3 GRB7 ZPLD1 SCARF1 SIVA1 SLCO4A1 CCNYL1 PTN VLDLR GTF2H2 GUCY1A1 KIF23 EME1 LSM14B EIF4G3 ARL5A BCL2L11 MATCAP2 RHOXF2B CNNM1 BEND4 GALNT13 CDKL2 UTP23 KIAA1614 ASB13 HSPB8 SUCLG2 DDA1 RICTOR NEIL1 SENP1 ADGRE5 TMSB15B ATP6AP1 SLC6A15 FBL PIK3CD MED23 KCNJ14 DPEP3 CEP78 MAPKAPK2 ZNF157 PIF1 DCP1B OR6C70 IFI27 CDC23 RPS9 RRM2 NPTXR GPR107 ZNF687 FOXS1 KPNA6 MICALL2 ING4 MYBBP1A CCDC61 OGFR MYORG RPL18A RNF43 IL34 B9D2 IL6ST METTL26 DUSP3 SLC33A2 TGFB3 MTFP1 RIGI FAM234B ZNHIT6 ZNF519 CCNB1 CEACAM1 ZNF69 PHF21A APH1B MISP NSD2 CHPF SLC67A1 C4orf46 ISG15 ARHGAP29 MEGF10 UBFD1 SPAG17 PRMT6 MCM6 SAAL1 CYGB SCAMP4 RPL38 GRIP1 TNRC6A EZH1 IFIT3 C17orf107 RNASEL ITGAX TMEM67 FBXW9 HLA-DQB1 SPC24 PPP2R5A PRR16 CHMP4B SYNGAP1 SLX1B DIO2 CALCR MZB1 BEX4 VSIR LRFN4 H4C8 SLC9A9 KIF4A RNASEH1 GIPC3 IP6K1 ASGR1 SLBP MOAP1 WDHD1 TMEM63B ACTG1 RAP2A OSCP1 TMEM229B RDH11 CELSR1 RECQL GDPD5 IL17D MAP3K1 RPS16 GAR1 STARD5 UST SACK1D SCN1B TRIM38 IRAG1 TMEM242 LYPLAL1 SFPQ FCHO2 C1R NIP7 CRIP1 GPR87 TAOK2 PPP1R21 SOCS2 NLE1 ZNF280A DCLRE1B MOSPD1 LGMN MAPKBP1 HNMT PATE2 RORA LLGL2 DYNC2LI1 CD70 CLCN7 POLD2 ANP32B CD58 RPL19 CA2 PDPN POU6F1 KCTD7 BAAT MTBP FOSL1 CYP39A1 SIRT4 STC2 RPS7 CRELD1 LRGUK MUL1 JSRP1 ZNF347 PDE7A TP53TG3 RHBDD1 ANKRD35 CKS1B MAMDC4 XRN1 MBNL1 CHML MFSD8 DBF4 MMP2 HSPE1 SLX1A HLA-DMB FBXW4 ATP10D ZC3H7A ETAA1 C12orf56 AQP1 GTF2B ZFAND5 MSANTD1 EXD2 SPMIP1 BSDC1 FANCB FAM227A FKBP15 ATP11C SEMA6D MRPL9 ACSL4 OR51E2 CATSPERG KANSL1 SNRPG ZNF724 ECHDC2 ANAPC15 NCAPD2 BTD FCHSD1 CDO1 LMCD1 ZC3H8 ELF1 SIRT3 ABTB2 MYO15B MTMR7 ADI1 TNFRSF21 GJA1 CEP19 ARFGEF3 APOL2 BMAL2 COPS7A IFI16 XKR8 SLC25A27 ZNF600 DHRS3 NCSTN BTBD19 CDCA5 CDH4 PCDH1 TMEM62 SGPL1 PLEKHA4 GNAZ DRP2 GDA PLA2G4C GRAMD2B SMARCA1 SLC25A20 CNGB3 HYLS1 AK5 ZNF713 C2orf72 CERS1 ATPSCKMT BCL2L13 HPCA NDUFAF8 KCNIP2 ICAM1 KIF17 TRIM54 LSM5 EDRF1 CDKN3 NEURL1B GNPTG COL8A2 SLC25A6 ATP6V0A1 TPBG KIF14 FUZ RFC2 SNAI2 RNF149 PRMT1 RNF121 CGB5 TLCD2 GPR157 KIAA1217 MAP4K4 ARHGEF39 KIF15 IFRD2 CLOCK MND1 MAP7D2 PEX11G UBE2O GRN PPP2R2C SERPINF2 IFI44L NLN TOM1L2 HMOX1 STAT4 UNC13B KCTD16 ATXN7L3B ACOX1 KAT14 ISG20 SYN1 BOC WFS1 IRAK1 HSPA6 TCTN2 CPT2 IRGM NUDT11 H2BC13 PARP14 RRP15 HMMR ACVR1B TFE3 OLFML2A CPNE3 SPTBN4 CMIP TKFC SIRT7 HPS1 PON2 PIMREG KIFAP3 PAXX MR1 P4HA2 CCT5 E2F7 DUT ZBTB7B PANX2 HJURP NAV2 RPL13 TRAF1 MINDY4 GLO1 EYS FBXO5 TUBB RPL37A EZH2 C3AR1 DGKI GAP43 IRGQ PTPRB SMPDL3A ZNF596 ASRGL1 HNRNPA1 MFGE8 PMM2 OIP5 HLA-G RAD54L DTL EIF4B SAA1 G0S2 ADGRB1 ZNF33B ADAMTS1 PLAAT4 EGFR CBX7 ENOX2 SGMS2 TMEM50B NUCLEOLIN SUPT16H SAMD9L PEDS1 TNIK USP18 VRK1 AQP3 TP73 S1PR2 SLC4A3 DZANK1 RETREG3 MCM10 CYP2W1 LRRC42 CAMK4 EDC3 SPAG5 MTMR3 HOXD13 NDE1 C19orf18 KIFBP ALG10B PSMB6 KIF11 SLC11A2 TECPR2 FAM171A2 RGS2 HSPA8 NCAPG2 ABHD4 TMEM158 TULP4 PBX2 SRM TADA2B ATP6V0D2 CSRNP2 MCM4 TMEM219 NUCKS1 PDCD1LG2 DEF8 PKIA NOXRED1 WNT10A FAR2 RPL35A KCND1 CHAF1B SLC25A40 SMAD7 SLC29A2 PRMT9 OSBPL2 BCLAF3 DYNLT2B ITGA5 AMN1 NTAQ1 CCDC86 MAGOHB FAM168A DBF4B GBF1 SNX16 ZNF267 WARS1 PREX1 UBE2S BTAF1 SH3BP5L BTG2 RAB11FIP5 NDUFA8 TSLIG2 POLR1E FBXL18 LACC1 LSR RPL23 COG2 CDCA3 IGDCC4 RFC1 ARID5B DRAM1 FKRP FEZ1 TRAPPC6A PAIP2B PGPEP1 PARD6B NBPF6 MGAT4B TEX14 FOXM1 ATF1 MFAP2 PSTK PLA2G15 MAD2L1 C22orf39 SPOCD1 STIL SEMA4G COL6A1 SRFBP1 SPOCK2 RPL18 SLC24A2 IST1 BRIP1 DRC9 TERT VPS18 ACTBL2 ANKRD10 ARL14 ZNF45 ADGRV1 SOX2 PSMC3 RPL8 RPL26 ERI1 CLDN4 RPS23 CDC45 ADAR SEPTIN11 CRISPLD1 MLLT11 HIF1AN HTT DMXL2 EIF2S3B DDAH1 AIRIM TIMM13 PSMD7 SNIP1 FUT7 MRPL12 CELSR3 WASF2 PPM1J PLPP1 RFC5 PTAFR JAK3 AMD1 NPIPB6 CD83 TSPEAR AQP11 STX12 OAS1 RPE CDH24 MAPRE3 GPR68 GPRC5B PLLP CYP24A1 VAMP1 CTRB2 CIRSR TP53TG3C CPLANE2 TJAP1 PTPRU SETD9 BANF1 MUC4 SRSF3 ANKRD36B WDR76 LAMP3 H2BC4 HERPUD1 GINS4 KIF2C LGALS3 NTHL1 SDHAF2 ADAMTS15 VWA7 RPL39L TPRG1L MTRF1L SLC2A3 MINK1 TFAP2E ZNF485 DDX25 GEN1 DEPDC1 SGO2 SELENOP C1orf53 TRIM39 SRSF1 CCDC69 MRPL24 HMG20A FBXL7 LARP6 KCTD20 RPS6 PRR11 TLR3 MC5R NPL SLCO2B1 FUCA1 ASB2 SRP14 DNAAF1 GOLGB1 CFAP74 BTN3A3 L3MBTL3 IFITM10 CCNG2 HSPD1 SLC40A1 VPS39 RAD51B GPC6 ELOVL3 COBLL1 NPRL3 TBC1D2 SYT3 ZNF649 RPL7L1 RTN4R NUSAP1 ARMH1 MDFIC TASOR2 BLCAP SLC25A22 FAM229A NPIPB9 SP140 RIBC2 KDM4B ALDOA DDX60L LRIG2 CCDC40 MCM7 DHRS7 ZNF862 NOL4L TNFRSF9 FAM53C LMNB1 RPS4X GAMT QSOX1 TAS1R3 NPFFR2 PTAR1 CUBN DHFR FAM43A DOCK3 DPH6 BLM PRICKLE1 SPAG6 GABRA1 EPHA3 MYO1E F2RL1 DIAPH2 PANX1 DLGAP5 TMEM143 VASN TSNAXIP1 EPHB4 DOCK9 ANO3 MSRB3 AURKA CARD14 TNFRSF1B INPP5F BLOC1S2 BHLHE40 LRRC3 MYB CHMP1B HAUS6 ADK PEBP1 CCDC120 BPNT1 TMEM38A CALCRL ATP6V0E1 COX7C PCLAF CRLF1 FUBP1 SYVN1 SERINC3 LURAP1L C2orf66 ECH1 MZT1 DHX58 PSMA7 CHMP3 PTMA SP100 CCDC169 PSRC1 CCT4 TCEA1 H2BC15 JUNB VCAM1 BRCA1 ATXN1 KLC4 PTPRR C9orf43 ACSS1 RAB14 PAGE2B CKAP4 RSPH4A NPM1 SUSD6 TMEM59 FANCA TACC3 TUFT1 RPL15 PAK2 PDZD2 TNFRSF10B MED13L LYST TRMT61A CDS1 PPP1R3B CGB8 NUMB EIF2S3 WASL MAGEA9 CEP57L1 NEK2 HORMAD1 TMEM184B MAML1 MRE11 UBE2C RPS8 UAP1 MGRN1 SCN3B SIX1 MAGEA10 ZBTB40 CTAGE9 EXO1 DNAJB9 SLC38A7 XKR7 EIF3K ADHFE1 CLN5 DYNC2I1 PCSK1N BSN COMMD2 ABCA7 SNRPC ZSWIM5 CENPH MIS18BP1 TESK2 PTGES2 HINFP MKRN1 CCDC17 DNAH6 TUBB4B PPP1R3C SPTBN5 ACER2 IFIH1 SRC TULP3 COL21A1 SNRPE DLX1 DRC3 HMGA2 SLC35D2 HNRNPUL1 LACTB TMEM220 ZNF254 CEP126 ELFN2 ZNF425 ZNF704 SIK2 HELLS SYNE1 POLA2 ERFE CABCOCO1 BST2 RPL39 INSYN2B PRC1 ZNF385C CRY2 GBP3 KLHL41 SPATA6L RACK1 MFSD1 HMG20B KMT2E RPL21 KIF20A SEMA7A NLGN3 FAM81A PHETA1 DDB2 CRH NOP58 ASL TGFBR3 PLK2 IFT46 SERTAD1 ABCC6 SCN3A CECR2 ATG101 CCZ1B USP11 NLRX1 ABCC5 IL2RG KCNQ5 FOSB APOL3 FBXO10 SECISBP2 MCTS1 QKI PCDHGB1 IVNS1ABP CLN8 VASH2 IRAK4 EPM2A ZNF821 SCAMP5 SOX17 FBXL15 ELK3 BTN3A1 SAPCD2 SH2D3C LOC124904411 ALKBH5 SLC35A1 CTDP1 SEZ6L2 HNRNPH1 PFAS INPP5J RANBP1 SAC3D1 PDXK FICD CCDC127 VSTM1 H4C16 ANKHD1-EIF4EBP3
Column: 41467_2018_6247_MOESM5_ESM.xlsx-S2_9_Heatmap_value_of_fig_4e-ENSEMBL_ID
Caption: with the cells treated with a non-targeting shRNA (Supplementary Fig. 8a–c and Supplementary Data **2**)  Supplementary Data 2

Paper: PMC6138639 (part 2 of 5)
